Gene lists read by software from the paper's tables and supplementary files (Rummagene). Names were converted to human gene symbols, whatever the organism studied; row order is not kept.

Genes (7): CCL2, CCL5, CCL7, CCR5, CXCL1, CXCL10, CXCR4
Column: thnov10p8343.nxml--Chemokine_Chemokine_receptors
Caption: through the modulation of tumorigenic and immune regulating cytokines (Table 2) and chemokines (Table **3**)  TPL2-regulated chemokinesCXCL1CXCL2 (MIP-2)CXCL3 (MIP-2 β)CXCL8 (IL-8)CXCL12 (SDF-1)CCL2CCL5CCR5CCL7CXCL10CXCR4

Paper: PMC7381748
